Paper: PMC5063002 (part 1 of 2)
Gene lists read by software from the paper's tables and supplementary files (Rummagene). Names were converted to human gene symbols, whatever the organism studied; row order is not kept.

Column: supp_gkw765_nar-02048-h-2016-File008.xlsx-A_DEGs_in_ZIKVM-infected_hNPCs-Gene_symbol
Caption: SUPPLEMENTARY DATA
Genes (983): SOX3, SPRY4, TBXAS1, IQANK1, HES7, NRBP2, ABHD3, ADGRB1, ABHD16B, SYT10, TTF2, GDPD2, GJB7, ANG, IGF2, GTSE1, POLR2A, NPAS4, DCAF4L1, TEX14, TRIM23, TRIM21, HMGN3, CYBA, DHRS3, PARPBP, AIFM2, INAVA, LGI4, SLC17A7, CENPU, NEUROG2, ZNF10, SIX3, POC1A, PODXL, SPA17, NFIL3, GAS2L3, NUSAP1, SORCS2, IL20RB, TTC6, QPRT, METAP1D, P2RY12, PDGFRA, PRKCH, SLC67A1, TH, TPPP3, SLC44A3, CD82, ANXA11, NXF1, ADAMTSL1, WDHD1, TRIM7, PLXND1, ARX, C20orf96, BTN3A1, SHMT2, KIF15, IFNAR2, EMP2, CELSR1, STAP2, ASIC1, CENPM, SHB, FHAD1, INPP1, EIF4EBP1, POMGNT1, GRID2IP, KLHDC8A, ZCCHC24, CDCA5, GPT2, TIMM44, CYP4X1, MAD2L1, LIX1, ABCA5, SPATA4, MELTF, SMIM43, PYCR1, NKAIN4, FAM111A, ITPR3, INF2, PTPRZ1, SYNM, FBLN7, NCAPH, SLC6A16, CSRNP1, LMO3, PGPEP1, NUTM2F, CTRB2, NME4, GLB1L, NDE1, ATAD2, IGIP, MELK, CHRNA1, H2BC18, GGCT, SOX21, HMGB2, SLC12A8, TPBG, DPH6, NEURL1B, LAMB4, LMNTD2, DBH, PARP4, GADD45B, CDK2, BTBD17, ACBD4, BTN3A2, MAMDC4, CPAMD8, FANCL, SLC3A2, EFNA4, CHAF1B, CCND1, EGR1, TMEM254, DNAH2, PTTG1, ZNF442, RACGAP1, RRM2, MAST4, LIN7C, GAGE8, DPM3, KIF12, KLHL11, MYH11, MKX, MYBL2, GRIN3B, SOCS3, EMB, PLK1, MCM6, TACR1, MAFB, IDUA, DCN, CORO6, CD248, HTRA1, MCM5, HES5, SLC6A13, CPXM1, CSGALNACT1, MCM4, ARGLU1, ITPKB, NFIA, BTN2A2, GATM, LAMB2, GAN, PNLDC1, TROAP, SLC45A3, TNFAIP3, FST, MEGF6, AK7, TTYH1, SHISA2, GSTM2, PAICS, TTK, KLHL35, NEIL3, CDCA8, NDC80, TUFT1, GDF10, PAN3, RTKN2, ESPL1, FAM107A, CHRDL1, TK1, FEZF1, FANCI, CD200R1, ANLN, KLF5, ZNF654, OAF, OR5K2, CYP2B6, CYBRD1, HIF3A, NOSTRIN, ANKAR, DNAJC3, TIPARP, FCGR1A, CGN, RGS16, SUGP1, ATP10A, JMY, XPOT, CNTN2, ARHGAP30, CDH20, ISL1, PRMT8, UNC5B, JDP2, EPHB4, KCNC2, DKKL1, FANCD2OS, CDC20, IGFBP4, FLT4, CTRB1, IMPA2, NES, MXD1, DSCC1, ANAPC15, TAF3, SESN2, FZD2, SMC2, PTGFRN, NUF2, LIMS2, SLC7A1, RNASE4, HMOX1, KEL, ZBTB2, TTLL6, H1-4, CRABP1, MNS1, NUDT4B, CEBPB, RBM15, PROM1, MFNG, SORBS3, SOCS5, COL4A5, CDH24, KIF11, MASP1, RAI14, SALL4, AQP7, CCN2, MSH4, PMAIP1, TNFSF13B, ASNS, SAPCD2, FSTL1, CHRM4, HJURP, TRIM59, FZD5, NPR3, SOX2, BTG2, LRIT3, SPATA6, RGS8, CES4A, KNTC1, ATP2B4, SFRP2, STK32A, PLA2G4C, TEAD2, SKA3, RHPN1, BUB1B, PLCH2, RUMY1, GLB1L3, WDR76, CASP3, CHRNB4, DLX1, HSPG2, GAGE12I, METRN, ARMC3, SCARA3, TRPC3, ZNF837, TRA2A, LRRC8B, FOS, IARS1, POLE2, DHRS11, RNF152, SLC27A5, COL6A3, EIF2AK3, C1QTNF6, SLC1A4, SLC18B1, GLB1L2, FOSB, COL18A1, H2AC6, E2F1, CYP27A1, MMRN1, SNX33, GSTT1, CCR6, KCNE2, NRGN, CX3CL1, DPP4, ALG10B, UBE2C, RMI2, DAB1, PGGHG, MKRN3, IL13RA1, VCAM1, FOXN4, YBEY, EVA1A, GINS3, LDLRAD2, KCNH8, HERPUD1, CREBRF, GABRR2, H2BC15, FGFBP3, NAMPT, UACA, HFE, CIBAR2, CRACR2A, HES6, IFI16, RRH, CCDC150, IL12RB2, RELB, CETP, RNASET2, DDIT3, H3C6, LYPD6, NIM1K, CPO, TIMELESS, SLC4A4, BEND4, PIMREG, MTO1, TMEM107, OLFML2B, NOTCH1, PHC3, SLC35G1, FLRT3, RSPH1, PPP2R2B, MBOAT4, VSIG10, PTCH1, NEK2, TPTE2, FKBP10, OLIG2, HMGA2, EYA2, ADAMTSL3, TSPAN15, PLEKHB1, PROX2, TMEM221, E2F8, C7orf57, LFNG, PROC, CLDN18, PSAT1, LVRN, NANS, COBL, VCPIP1, LUM, CTH, PLSCR4, ARHGAP9, GINS4, ACHE, GCA, PBK, FOSL1, ECEL1, PLD2, HEXIM1, ARHGEF16, DUSP9, CKS1B, SLC7A11, DSG2, CASP7, SV2C, HAUS4, N4BP2L1, RGS7BP, NHLH1, HOMER1, RASD1, PTX3, LAMA1, OLFML2A, OGFOD3, LGALS3BP, FBXO17, FNIP1, CRB2, NKX3-2, DLX2, ARLN, CENPE, LPAR4, PRR5L, ITGA2, PROCA1, TKTL1, ADM2, WDR86, TRDMT1, KIF2C, CLSPN, PIF1, MAFF, APOBEC3F, EXTL2, EPHB1, CDC45, DLL1, VEGFA, SMIM10L2A, P2RX3, VGF, DLX5, EOMES, NKX2-2, JMJD1C, GAGE2A, ATG16L2, NFATC4, MIDEAS, ARHGAP31, DMGDH, MLANA, ARHGEF6, KCNAB1, ASF1B, F3, E2F3, EFCC1, PPFIA4, TRIM49, SERPINI2, SNAPC1, EXOC8, VAX1, NEMP1, MFGE8, GNAT2, PKDREJ, BDH2, KIF19, C20orf144, FBLN1, DDIT4, LOXL1, POPDC2, GAGE2D, GLIPR2, SCRN2, FNDC5, TMEM123, PLK4, GPRC5B, WNT7B, AKNAD1, CRB1, ADCY10, APOL2, SMC4, DDX11, KIF23, IRS2, SLC6A9, KANK2, CPNE7, DMP1, TMEM168, CENPI, SH3RF3, PLA2G10, C2orf72, ACACB, PLP1, HRK, TCHP, TRIM56, NOP58, CCNB2, MAMLD1, TGFB2, CENPH, XBP1, GMNN, AGPAT2, CEP152, ALKAL2, ST18, ETV5, PHLDB2, EGR2, GYS2, GAGE12J, PCDH19, ABHD15, ID1, BAG2, SIGLEC10, RASGRP3, DUSP4, CCDC125, CENPK, ROBO3, STC2, DNAJA4, THBS2, ORC6, CARS1, CHST3, CREB3L1, RFC3, NCAPD2, HMGN4, FAM174C, SCGN, PAK6, H3C4, MYC, PAWR, TRMT2B, DNAAF3, TOP2A, KLF10, CYSLTR2, FAM47E, PDE6B, USP15, SLC16A4, THSD4, TAF1D, NTN1, HMBS, MCM2, RAB30, TNFRSF14, DIRAS3, ACSS1, EGR3, BUB1, PNCK, ARHGAP6, CCDC62, PIEZO2, ZMAT4, SELPLG, FBN2, SPAG8, DLK1, OLIG3, TUBE1, MIS18BP1, TACC3, C20orf203, SDC1, OTP, LGALS3, PROB1, CHAC1, KHDRBS2, MIMS2, TEX9, RRAGC, GAGE2C, ARHGAP8, TRIM48, PCDH7, GAGE2E, GLI1, MCM3, PABPN1, CFAP57, ZNF460, HELT, KLF4, TPX2, HPS1, TRIP13, IQGAP3, IGFBP2, PMP2, ETV4, SNRPA, ELMO1, CAVIN2, PSRC1, CSPG4, NME5, TNFRSF13C, SMIM30, RAD51AP1, AURKA, NUDT4, RC3H1, PALD1, SLC66A3, MFAP2, YBX2, DEPDC1, LRIG1, SLC7A5, CDH6, APOLD1, KLHL15, ECT2, ATP1A2, GINS2, COLEC11, VEPH1, MACO1, EEPD1, GFUS, IL11RA, FANCD2, ABCF3, H3C13, ENOSF1, EFNB2, TRIB3, NPC1L1, SFXN2, MTAP, H4C8, SPC24, CLDN1, TRIM49B, UBE2QL1, FAHD2B, KIF20A, DLX6, ALDH8A1, TRIM45, TAGLN2, CILP2, P2RY1, CD37, CTSS, UQCC2, COL4A2, CENPF, LSMEM1, EFS, CD28, HYAL2, TMEM244, ADA, HHIPL1, TCIM, H2BC12, ARHGAP11A, GAGE10, IFI44L, RANGRF, RHBDL3, DUSP5, GUCY1A2, MTHFD2, C2CD2, KIF14, LENG8, SPATA24, SPARC, AIF1L, DSPP, H2BC5, NCAPG2, GARIN1A, NUDT7, XRCC2, LITAF, SEMA5B, TNN, CHEK2, C21orf58, ACBD7, DNAI1, PHGDH, ZBBX, KIF4A, GAGE13, BMP7, NTSR1, CCNA2, SLC26A3, LY6E, GPC3, UHRF1, SLC35F4, DTL, SPON2, PDLIM3, IGDCC4, MMP15, HEMK1, ARAP3, C2orf66, AURKB, ENPP1, YARS1, NAALAD2, PABIR2, TARS1, MED12L, ANKRD9, ADCYAP1R1, GINS1, DDR2, NEUROG1, ELFN2, SLC9A3, PXDNL, NAGA, PTCHD4, TNFRSF12A, SAMD11, TYMS, FZD7, SLC38A1, SPEG, PTPN6, HCN1, H4C5, TMEM256, SIX5, BIRC5, LTBP4, SEC24D, EPHX1, FGFR3, CDKN2C, COL3A1, ULBP1, MXRA8, ATOSA, GPA33, SAFB2, CREB3L2, ART5, ASPM, NFE2L3, RBP1, GLYCTK, EXO1, APELA, P2RX2, SGO2, PLEKHG4B, SPACA6, NR4A3, LDLRAD4, CCDC183, CCER2, PLD6, TSPYL2, MAPK11, TBL1Y, CDKN3, WDR88, SERPINB1, AMELX, TMEM74B, HLF, ELF4, CXCL12, CYP27C1, IQGAP2, RUMY4, GLYAT, PLIN3, NEK10, GSTZ1, MMS22L, EGF, NEUROD4, FOXM1, HIVEP1, HK2, ADSS1, VWA1, CCNB1, PLEKHG3, BBC3, SLC25A35, CDKN2AIP, ZNF493, SQSTM1, ANP32E, WNT7A, ZNF703, TRIM49C, TGM6, CD53, WSB1, NXPH2, C1orf216, PI15, INSYN2A, STON1-GTF2A1L, CKAP2L, GCNA, PDPN, ACYP1, IFI6, MRC2, DLGAP5, NOX4, TINCR, GRIK3, PDGFRB, HSPA6, CCDC18, MCUB, CKS2, IMMP1L, EDN1, DGKB, IRAK4, HRC, INCENP, RUMY2, GEN1, GSX1, FBXO4, CCN1, NPY1R, KCNMB2, CKAP2, HEY1, DEPDC1B, STRA6, GPR176, FAM181A, ONECUT2, SARS2, ZNF878, GJA1, MGST1, PRAM1, HCLS1, CEBPA, MLC1, CTSF, PTPN18, PLAC9, PLCE1, CFAP58, HPX, CMTM3, SUGT1, IZUMO4, PTGFR, PACSIN3, PER2, IL7, BTN3A3, C6orf118, RPGR, KIF18B, USP43, SLC6A12, OR51E2, PRR11, C18orf54, CENPN, PHF19, HEPH, ATF3, C8orf89, DLL3, TTYH2, ANOS1, AZU1, DBF4B, MAP1LC3B, NR2E1, TTC12, UHMK1, BLM, F11R, OLIG1, CEP55, GSN, SLC8A3, L3MBTL4, KNL1, ADAM11, PLAGL1, ARHGEF17, FAM111B, CDCA7, TBC1D31, TNFRSF10D, BCKDHB, CRTAP, FILIP1L, NDC1, KAT2A, INS-IGF2, POLD1, RGR, MME, DNPH1, GOLGB1, SNX10, ALPK3, BRCA1, FOSL2, DNAJB9, E2F2, H2AC7, ZWINT, ANKRD34B, MAPK15, OTUD1, MCM10, SLC29A2, MKI67, IQCN, CDK1, GRAMD1C, L3HYPDH, GSTM4, TRH, UCP2, RAB39B, ARSA

Column: supp_gkw765_nar-02048-h-2016-File008.xlsx-B_DEGs_in_ZIKVC-infected_hNPCs-Gene_symbol
Caption: SUPPLEMENTARY DATA
Genes (519): XPOT, TRIB3, MAFF, RNASEH2A, COL1A2, NES, NOAZFP, SERPINI2, ZNF709, NOSTRIN, MCM2, MCM3, SLC16A6, CLK4, NR4A3, POLR2H, CFAP65, LRIG3, BHLHE40, SCN4B, SCARA3, ZBTB2, CIART, MCM5, IFI44L, NAA25, ZNF433, IQGAP3, HEY2, EGR1, ZNF442, CREB3L1, OAS3, ELL2, TRIM49, RCL1, ACVR1, TUBB1, PLXND1, XBP1, PCK2, HABP4, RAD54L, PARP9, PLAUR, CDC6, POLQ, SEC24D, PSAT1, CD28, DUSP14, MCC, SKA3, CHST14, MYBL1, EFCC1, RBM20, FEN1, E2F2, PPIL4, MIDEAS, PPP1R15B, MFGE8, PARP14, FBLN7, SLC7A3, FOXD4L5, B2M, GPCPD1, MAP7D3, CLDN18, CENPF, AURKB, IFIH1, NCK1, ESPL1, MAPK15, NOP58, TBX19, THUMPD2, NOB1, ABCE1, NGFR, ERMAP, PLA2G3, ZFAND1, FNIP1, ZWINT, LVRN, SAPCD2, TIMP3, DEF6, CHEK1, SLC1A5, DTL, GINS1, CDH17, XRCC2, CCDC81, IRS2, LRRC10B, GINS3, DCN, ETV5, AGO3, MMP23B, CIBAR2, PER2, SFXN2, RELB, ISG15, S1PR1, PNPLA3, NPC1L1, PARD6B, TEDC2, CXCL10, GDPD2, CDK2, DNAJA4, NEUROD4, ID2, APOLD1, TNFRSF14, SCN5A, CEBPB, HERC5, SLC25A33, SIX5, ASF1B, PHGDH, SCGN, SPRY4, DUSP1, NUP35, RSPH1, FAM111A, SPC24, NUTM2F, PPP1R3C, NUDT1, MCM10, HSPB1, ZCCHC8, KLF15, CREB3L2, HES6, AKNA, HSPA6, PIEZO2, PMAIP1, CTH, DOCK6, BRCA1, TRIM49C, GINS2, KCNJ10, BTBD19, CREBRF, SLC3A2, DNAI1, EMB, FANCD2, PLCD1, YARS1, GADD45B, AURKC, DNAJB9, NUFIP1, PER1, NPAS4, RAD51AP1, DDIT4, PI15, ASPM, DUSP4, OTUD1, TMEM135, MTHFD2, SAMD4A, AARS1, RRM2, CENPK, TSC22D2, DLL3, NUDT4, TBL1Y, DNAAF19, USP15, EGR2, SIAH2, PRTG, TTF2, DDX60L, CBX4, AVPI1, IER5L, NAMPT, IARS1, TRIM25, COQ10B, DNAJC1, CHIC2, RC3H1, RIOK1, TINCR, HELZ2, USP18, CD37, E2F8, KLF10, C21orf58, SREBF1, SNAPC1, ULBP1, RFC3, PTP4A1, PIF1, TIMM44, LDHAL6A, MND1, OASL, KLHDC8A, FSTL1, CCNB1, RMI2, HMOX1, SPAG8, MYBL2, HUS1, AKNAD1, ANO1, KLF4, NET1, MTO1, INS-IGF2, COL6A3, SERTAD1, TBC1D23, TUFT1, GINS4, NR4A1, GRIN2B, TAF3, NFKB2, OR51E2, YOD1, DDX60, SMOC1, LRRC70, RIPK2, NADK2, FOXN4, ART3, GPRC5C, ZNF367, ALG10B, EIF4EBP1, FAM111B, HS3ST1, GSX1, MTHFD1L, NR1D2, GPC3, FANCD2OS, HS3ST3A1, SLC30A1, TRIL, TRIM49B, SDE2, MORC4, IGF2, DRC8, EFS, IRF9, EOMES, PRKCH, NMD3, VCL, HDIP1, AP3B1, DGKB, PCNA, IFI6, POTEJ, GTSE1, PYCR1, PROSER2, LGALS3, GATM, ZNF443, ZNF460, NUDT4B, ANGPTL2, IFIT3, CCN1, SLC6A16, AQP7, ZC3HAV1, APOBEC3F, NFKBIA, CDH20, NEUROG2, WDR76, TP53, GLB1L, BHLHE41, WSB1, TIPARP, FLT4, PLEKHF2, ASNS, TM4SF19, PDE10A, IRS1, DUSP5, FOSB, ALKBH8, THBS2, CA2, C6orf118, ANKRD34B, UHRF1, SIX4, SPA17, CDC42EP1, BRCA2, KLHL15, TACR1, FLCN, CDKN2C, CMTM3, TKTL1, MXD1, NFE2L2, CDCA7, TIMELESS, RND1, MBNL2, ATF3, SQSTM1, TEAD2, CARS1, GEM, JDP2, SLC45A3, CHAC1, BTBD17, PRXL2C, TRPM4, CHRDL1, NEDD4, BRI3BP, FOS, SYT10, MKRN3, TAF1D, SPRY1, OLIG1, REST, PGF, TARS1, BTG2, SESN2, PRKAA2, TRIP13, ACRV1, SHISA2, UBALD1, WDR43, VEGFA, PPARGC1A, FST, PPM1D, UIMC1, KLHL11, TRIM48, CDKN2AIP, SOCS3, PXDC1, KANK2, MKI67, RBM15, H2BC15, CHAF1B, FOXO1, CD248, CSRNP1, FUT3, PTX3, CNKSR3, HEY1, PDGFRA, PDPN, HELT, HERPUD1, EXTL2, OAS1, HES5, BCL11B, HSPA4L, CENPM, POLR2A, NPR3, OSGIN2, ERF, NEUROG1, H3C4, CTSV, VXN, TYMS, SIGLEC10, HCN1, DUSP6, RRAGC, ANKRD33B, CKS1B, EPHB4, CHAF1A, IMPG2, EXO1, E2F7, PTPRCAP, TNFAIP3, RPF2, NLRC5, CLDN1, ETV4, COL3A1, EPHX1, KLF5, COL18A1, TGIF1, USP25, BAG3, DDIT3, TUBE1, MCM6, RGS7BP, ORC6, TK1, PLAC9, CHORDC1, SYT2, IFI44, RREB1, LIN28A, KIF18B, ENOSF1, PROM1, TTC39B, MYOF, SIK3, PHF19, CENPN, CDCA5, IMPA2, PLD2, MCM4, SLC7A5, POLD3, PCLAF, DNAJC3, FOSL2, FOLH1, E2F1, ARMC3, MYC, METTL22, H2AX, MX1, FHL2, SHMT2, REL, IFIT2, LRRC19, ZNF844, CEP152, NCAPH, FOXB1, FOSL1, NOPCHAP1, BBC3, SLC7A11, CCDC181, BAMBI, MYL9, CDC45, PGGHG, PRDM13, RASSF8, EGR3, RSRC2, ABCA1, ACBD7, CLSPN, RAB21, PARP12, NFKBIE, LCA5, ALDH1L2, ART5, STC2, TOP2A, NFIA, IFIT1, PTPN13, SLC2A10, WHAMM, GDF10, POTEI, STAT1, CRISPLD2, DSN1, BIRC5, EIF2S2, GDF15, AIF1L, RRP8

Column: supp_gkw765_NAR_Supplementary_Data_Zhang_et_al_R2.docx-0-Gene
Caption: SUPPLEMENTARY DATA
Genes (9): RFC4, RBBP7, DNA2, RBM14, OGG1, PRIM1, STAT1, TP53, ISG15

Column: supp_gkw765_nar-02048-h-2016-File007.xlsx-A_DEGs_in_ZIKVM-infected_hNPCs-Gene_symbol
Caption: SUPPLEMENTARY DATA
Genes (1111): DNAJC1, TK1, SYN3, TPBG, MFAP2, INPP1, JAK2, PTN, CRISPLD1, KLHL15, KPNA2, SSTR2, CABP1, ZNF474, FAM81A, LGALS3, NEURL1B, DPY19L2, SAMD4A, RABL3, ADAM21, PER1, MYL9, ELFN2, ARAP3, SLC7A3, CDKN2C, CTXN1, FXYD7, ALPK3, CNGB1, NRGN, SACK1H, ARMC3, BHLHE40, TROAP, TMSB15A, CFAP57, ACHE, TMEM63C, SLC18A1, CLSPN, HELLS, SLC16A4, XYLB, SLC25A10, GBA1, NPM3, ARHGAP40, ANLN, IFT25, HES6, SMIM30, FANCD2OS, ALPL, SHMT2, CSRP2, YBEY, GADD45B, KCNIP1, BHLHE23, FNIP1, DEPDC1, PHGDH, PIGW, ARHGAP6, E2F8, LIN7C, KCTD12, CHRNA3, IFIT2, FLT4, USP17L20, PNPLA3, SOCS1, POGLUT3, WHAMM, NXPH2, PARP1, HMBS, RBM39, IMPA2, CYB561A3, C6orf118, NAMPT, SPATA33, ZNF555, CLXN, ZMAT3, MFNG, TTC21A, CENPN, C7orf57, EYA2, PAQR4, SLC15A2, HSPA5, PGPEP1, ANXA1, ALG2, TMEM254, CHAC1, GFRA1, STC2, TIMP3, EOMES, IQGAP3, DNAJC3, TTC36, BCL2L2-PABPN1, KCNAB1, PPARGC1B, CHRDL1, STOML3, PCLO, MNS1, CLCN2, H3C13, MVP, PDIA5, SELENOM, GMNC, HK2, STOX1, PPIB, SIGLEC10, BAIAP3, ACRV1, GPR176, PCDH8, ACTG2, ATG16L2, NRG2, SGK2, SRP9, SPC24, ENPP1, DCAF16, ZNF239, SPRYD4, AIF1L, GPT2, SLC3A2, USP17L11, MRC2, SPON2, ESPL1, NTSR1, KIF23, ZNF654, USP17L18, PCOLCE2, ASF1B, S1PR3, CHEK1, FOXP2, QTRT1, BTBD17, CKS2, SFXN2, PUS7, CDCA8, HNRNPU, ARC, TEX9, AKAP8L, DDIT3, ARHGAP23, SUV39H1, HYOU1, PCLAF, CCNA2, KLHDC8A, C4orf46, UBE2T, PGGHG, LMNB1, RABL2A, EVI2A, SPAG6, MSTN, CFAP54, PCSK9, JRK, MCM2, TBC1D26, MMP2, SPACA6, TOB1, AKAP1, UBE2C, IFIH1, GEM, OLIG3, SEC24D, TOP2A, XPOT, TMEM135, CENPH, DDIT4, SLC6A16, GOLGA4, ITM2A, PMCH, CARS1, NECTIN3, PPARGC1A, HFM1, UBTD1, RAD51D, ACSF2, DBF4B, EXOSC3, GRIN2D, ATXN1, TNFSF12-TNFSF13, NFXL1, MAPDA, KCNJ9, CKAP2L, MELTF, MYLK3, PLK1, TMEM123, CCNO, ADCY3, MAL2, RHOJ, CENPK, ETNPPL, TPTE2, DSCC1, KLHL23, CMTM3, MKX, EBF2, SPTBN4, ASPM, TEAD2, KIRREL2, SLC7A5, CLDN18, CFAP45, ANAPC15, USP53, NEIL3, ALG8, APOE, SLC30A1, CABS1, SLC4A10, SELPLG, TARS1, NEUROG1, SAFB2, AMELX, MELK, TKTL1, CGN, ZNF511, CDK1, ADAMTS15, PRKCH, ACSL3, NEDD4, RABL2B, CCDC88B, P2RY12, SP8, RAD54L, ZNF563, SEC23B, CDK2, CCNB2, CHAC2, CSGALNACT1, RSPH4A, TMEM214, ARGLU1, MXD1, RFC3, FANCL, NEMP1, INTS7, ZNF460, RCC1, PMEPA1, MYLIP, CLEC4A, MCM6, NCAPH, DDX3Y, RBBP7, RBM12, USP17L21, EVA1C, DAW1, LDHAL6A, WNT8B, HAS1, INPP5B, RASL11B, NIBAN1, ST6GALNAC4, PPFIA4, PXDC1, VRK2, MAPK15, SNAPC1, DSCAML1, ACVR1, CREB3L2, GABRR2, POLE2, MCM3, SERTAD1, GRIK3, CDC7, RNASEH2A, SLC38A4, DBP, PRMT8, KCTD17, ID2, E2F2, FUT3, POLA2, XRCC2, PI15, ELN, CALY, GDPD2, SLC1A4, ASNS, DNAH2, CBX4, ARHGAP9, ZNF467, HCN1, NES, ANKRD20A1, CHML, MTHFD1, RBM24, BUB1, HMGN2, CLIC6, SMYD2, WSB1, EFCAB12, CXCL10, SUGT1, NFKBIZ, DOCK6, ABCG4, UHRF1, DIRAS2, MYO1B, PFAS, PPFIA3, SLC44A3, NIT2, CKAP2, FLCN, PYCR1, SUGP1, PDGFC, PPFIBP1, CXCL12, DDIAS, AKNAD1, XKR5, KCNE2, HERC4, PABIR2, PER2, SLC43A3, TRIM45, SLC6A13, SLCO4A1, JDP2, BRCA1, SIDT1, RREB1, PRR11, TNFRSF14, CKS1B, SMIM7, SLC26A3, HMMR, TIPARP, CCDC81, FANCI, PABPC1L2A, PRIM1, DMGDH, MACROD1, BIRC5, RPA3, RGS5, MMS22L, TTC32, CEP152, GEN1, CAVIN1, MME, SEMA5A, COG3, SPMAP2L, ENKUR, CCDC18, NR4A3, SDF2L1, SDC1, MAFB, PIMREG, PNRC2, CDCA7, HYAL2, HSPA8, RBM15, TACR1, SHISA7, KLHL11, PHLDB3, MOB3B, HPCAL4, KCNB1, GMNN, TTF2, ORC1, TRIM9, KLF15, ATF5, PLD2, TMEM130, SLC12A8, CDRT4, FHAD1, WDR77, IRS4, UNC45B, GLRA2, PKMYT1, MBNL3, PROM1, SYNM, RRBP1, CHRNA1, LPL, C22orf42, MANBA, MCM8, TIMELESS, RBM14, CSRNP1, SQSTM1, AKNA, CD53, TRABD2A, FAM20A, POLD3, CCDC163, SOX3, PPP1R3C, SERPINB6, MMP19, TPX2, BIRC3, ANP32E, UBR3, TSC22D3, LIN7B, NOG, TEX261, INPP5J, SCN2A, ZWINT, MED11, HELZ2, MYCBP, PLCD1, RUMY1, CHRNB4, PGAP2, PPIF, ACBD3, PTGFR, BORCS7, TIE1, AARS1, CTPS1, MBNL2, PARPBP, TTC14, DUSP15, ODAD2, C1GALT1C1, RGPD8, CYYR1, SKP2, SMOX, SAPCD2, TCTA, POP5, ZFP36, LRRC4, YARS1, LENG8, LY6E, HERPUD1, RMI2, IL31RA, NUTM2F, CHRAC1, PCDH15, DTL, CCDC77, OSGIN2, FGFR1OP2, PTPRN, NFIA, CENPF, LRRC8A, NANS, PMAIP1, CIP2A, LIPI, SKIL, ZNF442, TMEM106C, TAGLN, UBALD1, COLEC12, AGBL1, MCM10, GOLGA3, MAMDC4, MAP4K2, IL33, FLRT1, RND1, ENOSF1, PPP2R2B, CDC42EP1, VSX1, PGBD2, GPR146, THG1L, IFT81, GAPDHS, FBLN7, CCNB1, DHFR2, BRCA2, CERS4, CENPI, PYCR3, NYAP1, NASP, PCDH1, ZXDA, FANCD2, SLC2A1, SLC19A1, ERMAP, CCDC125, GLB1L, PGCKA1, TFEC, E2F3, TRIP13, DEPDC1B, SEMA4A, NGFR, C18orf54, FUT5, SMC4, RAD51, SKA3, MTHFD2, MIMS2, ARHGAP22, ASB16, POLD1, NOSTRIN, RNF152, NFAT5, CHIC2, MKRN3, SRPK3, HIVEP1, ZNF33B, EML2, ARMC6, NDC1, XBP1, SCARA3, SNPH, PABPC1L2B, HMGB2, LCMT2, BBC3, AURKB, ZNF385B, ZNF844, IZUMO4, PAQR6, ZNF519, MAPK13, LYPD6, LDHA, ANKRD34B, PODXL, CHEK2, TMEM109, RFPL3, SLCO5A1, ANKRD33B, ETV5, TTLL6, CLN6, NLN, TMEM39A, EVI5L, GJA1, TEAD4, KHDRBS2, CDC20, FAM86B1, LHX4, CTH, BLTP3A, HILPDA, ARFGAP3, DBX1, NUSAP1, GPR39, NHLH1, PRDM16, TMPO, RRM2, TTK, PGAP3, USP17L12, INHBE, BLM, CUL3, NOAZFP, IFITM10, OTUD1, ERO1B, UQCC2, SMC2, ASIC1, TRPM4, PIF1, RAD51AP1, TICRR, INSIG1, GINS2, IRF2BP2, ALDH1L2, GDF15, CTSC, HERC5, OR51E2, ISL2, L1CAM, PALM2AKAP2, SLC25A25, CEBPB, OXTR, STAC, ATP1B2, ENTPD1, IARS1, SNX22, ADCY10, ATG2B, CRY2, SESN2, VEGFA, ADAM32, SLC6A1, SLC1A5, WDR4, IGIP, CDCA3, SHISA2, E2F1, ABCA1, ABCF3, SYVN1, PHC3, ALDOC, MUC3A, PARD6B, PFN2, HEPACAM2, BUB3, PCNA, AURKA, SYT13, KCNJ13, FAM43A, COMMD4, RARA, MGAM, RFC4, NDC80, MIDEAS, CCNE2, TSPYL2, ORC6, C1QL4, MSRB3, TXNDC11, MED12L, CCNF, PDGFRA, SARS2, DUSP23, HES5, SELENOS, GJD2, SLC9A3, TNS1, FOXM1, RPA2, C10orf143, LVRN, NTM, HIVEP2, NAXE, SLC7A1, PXMP2, KIF15, BOK, PAQR5, COLEC11, EXOC8, ACTC1, LMTK3, SPA17, PRPS2, ZNF805, HNRNPA3, KIF18B, EDN1, FANCB, CDCA5, TMEM151A, PTPN6, NUDT1, RRAGC, PLK4, CDH17, SPATA31H1, OLFML2B, ZBTB7B, CAMK1, PRR22, FAIM2, RDM1, AQP7, CHRNA5, DDR2, LIX1, ABCG1, GPC3, PAK6, RAD18, STC1, SIAH2, MAD2L1, PPCDC, H2AZ2, NR4A1, NEUROD4, SNX10, PIH1D2, IRF2BPL, ARHGAP30, PTPRH, ARHGAP31, CENPO, DDX11, COL12A1, OPN3, MAGEL2, JPH4, MCM4, RELB, PABPN1, APOLD1, TRMT9B, KLF10, DAPK3, PRSS23, BLACAT1, H2AX, EMB, PSRC1, FMO1, PLPPR4, MCM7, ADRA1A, PBK, QTGAL, DLL4, IGSF1, BUB1B, PROCA1, GGCT, ARL9, WDR88, ZNF185, PRR29, EIF2AK3, HEY1, ASS1, SGO2, GOLGB1, LDLRAD4, DNAJB9, CDH24, ABHD16B, RELL1, TJP2, TIMM44, GDF10, IRS2, ACYP1, ACSL6, UTY, TMEM218, ICAM2, NME4, SLC35G1, EPHX1, ACBD7, TRAIP, KIAA1755, KIF4A, GOLGA2, SYT10, GCNA, AHCYL2, OGFOD3, POR, RBL1, CDK2AP2, MIS18BP1, LENG9, BANF1, ZBED11, CDC45, BCL6, UNG, METTL1, KCNK2, MCM5, BHLHE41, DNAJB11, NUP62CL, UNC5B, NPC1L1, PLEKHH3, FGFR2, KIF19, SPDEF, GINS3, ERF, TMF1, CYP27A1, PSAT1, TUBE1, TRDMT1, RAB40A, PGF, CENPM, SLC41A2, H1-4, NXT2, LARP4B, C21orf58, PLA2G3, ITGB5, PLD6, ARPIN, NDUFAF8, STXBP6, ADH6, SEC24A, SAMD15, SLC35F4, TEX14, TEDC2, PVALEF, ATP5MC1, ULBP1, TERT, KIF20A, HABP4, CCNE1, PHOSPHO2, POLR2A, INAVA, SAMD11, SNRPA, PPP1R15B, ALDH8A1, CYP26B1, KIF11, VCF2, SDCBP2, TICAM2, DMAC1, CHAF1A, SMAD9, AURKC, GAN, SMAD7, CD9, SPRY4, DLEU7, SREBF1, BIN1, MYRFL, NAAA, LYSMD3, NFE2L2, SLC35E4, ADGRG6, CDHR5, HEMK2, TRA2A, OARD1, DMAC2L, SFTPA2, TRIM23, NUCB2, OVGP1, JMJD1C, CPEB1, ADH1A, TBX19, PLK2, TINCR, TNFSF13, SUSD2, C2CD2L, RHOU, IL20RB, ANKRD45, LARP6, MYLK, MKI67, KCNK12, CFAP65, CHURC1, EHHADH, TMSB4X, BAMBI, COA4, FST, DLGAP5, PPIL4, TEK, C1S, KRT222, WDR76, CRHR2, COL5A3, FAM222A, SOX9, MATN3, CD200R1, KLF5, SERPINI2, CFAP70, CIART, RASGRP3, TRIL, SAMSN1, WHRN, PRNP, MTAP, FOSL1, CHAF1B, NME1, MYBL2, NR1D2, RC3H1, CDC6, C16orf89, FAM111B, CENPA, RGS8, ARHGEF6, ZNF703, GATD1, STAB2, TRIB3, SIM1, SLC35F3, SETMAR, KDM8, TBXAS1, TAF1D, SPDYE6, CACNA1E, RENBP, GTSE1, KNL1, EDEM1, SYCP2L, EIF4EBP1, CILP2, NEURL1, HMGA2, TNFRSF13C, VWA5A, FZD2, CREB3L1, UBE2QL1, RFC2, ADARB2, CEMP1, SUSD5, NFKB2, ZNF488, KEL, SNX31, FBXO43, TNFSF9, ARLN, FAP, FICD, GRIN2A, NEUROG2, YEATS4, MAPK11, PAICS, DNAJB7, TNFRSF10D, DARS2, SYTL1, CREBRF, TNFAIP3, VTCN1, C5, GINS1, PDGFA, EHBP1L1, TOMM5, PHF19, USP15, DNA2, NCAPD2, WDHD1, ZNF709, ITPR3, EFNA3, LZTS1, MAP3K8, IER5L, GTF2A1L, PRLR, PCK2, SLC7A11, CENPU, RBM46, SFRP2, TUFT1, CBARP, RRM1, RXRG, MBOAT4, GINS4, ADM2, LEPROT, TYMS, EEF1A2, ESCO2, DLL3, SIK1, CEP55, AHCY, PRKAA2, CPAMD8, SPEF1, DIRAS3, OGG1, PHOSPHO2-KLHL23, GJC1, DKK2, HSD17B14, ACAD8, EXO1, OIP5, CACNA1C, TNFSF13B, NDE1, AJM1, MFGE8, BBS10, LRFN2, SNRPD1, ATOSA
